Paper: PMC3008362
Source: Rummagene, which extracts columns of genes from supplementary tables. Genes are given as human symbols even where the study used another organism, and not in the table's order.

Column: zh7188.nxml--Gene
Caption: between microarray and real-time PCR in terms of both direction of fold-change and magnitude (**Table 3**)  Microarray validation with real-time RT-PCR on selected genesGeneSAA1GPX3FOXA3ANGPTL4ADIPOR2CD36CLDN1CPT1BCPT1AHPIL8TNFαACADVLPPARAPPARGPPARDRXRγHSP90FABP1FADS2GSTA4
Genes (18): ACADVL ADIPOR2 ANGPT4 CD36 CLDN1 CPT1A CPT1B CXCL8 FABP1 FADS2 FOXA3 GPX3 GSTA4 HP PPARA PPARD PPARG SAA1

Column: zh7188.nxml--Unnamed_0
Genes (18): ACADVL ADIPOR2 ANGPTL4 CD36 CLDN1 CPT1A CPT1B CXCL8 FABP1 FADS2 FOXA3 GPX3 GSTA4 HP PPARA PPARD PPARG SAA1
